Source: Rummagene, which extracts columns of genes from supplementary tables. Genes are given as human symbols even where the study used another organism, and not in the table's order.

Genes (11): ALYREF, NOP2, NSUN2, NSUN3, NSUN4, NSUN5, NSUN6, NSUN7, TET3, TRDMT1, YBX1
Column: CAM4-12-1376-s001.docx-0-Genes
Caption: specific interaction of the m5C “writers”, “readers”, and “erasers” has been demonstrated in Figure **S1**  Table S1 Table S3 Table S4 Table S5 Table S6 Table S7 Table S8  Click here for additional data file

Genes (10): NOP2, NSUN2, NSUN3, NSUN4, NSUN5, NSUN6, NSUN7, TET3, TRDMT1, YBX1
Column: CAM4-12-1376-s001.docx-1-Genes; CAM4-12-1376-s001.docx-2-Gene

Paper: PMC9883553
